Gene lists read by software from the paper's tables and supplementary files (Rummagene). Names were converted to human gene symbols, whatever the organism studied; row order is not kept.

Genes (14): IGF2BP3 ALKBH5 VIRMA IGF2BP1 RBM15 WTAP IGF2BP2 YTHDF3 ZC3H13 METTL14 YTHDC2 HNRNPC YTHDF1 YTHDF2
Column: jcav11p6390.nxml--Type
Caption: Table **5**  The LASSO analysis of m6A regulatory genesIGF2BP1KIAA1429IGF2BP3METTL14YTHDF1YTHDF2YTHDF3IGF2BP2RBM15ZC3H13WTAPMETTL3FTOYTHDC2HNRNPCALKBH5YTHDC1

Genes (17): IGF2BP3 YTHDC2 WTAP VIRMA YTHDF3 HNRNPC YTHDF2 ZC3H13 FTO ALKBH5 YTHDF1 METTL3 IGF2BP1 METTL14 IGF2BP2 YTHDC1 RBM15
Column: jcav11p6390.nxml--Genes
Caption: Table **5**  The LASSO analysis of m6A regulatory genesIGF2BP1KIAA1429IGF2BP3METTL14YTHDF1YTHDF2YTHDF3IGF2BP2RBM15ZC3H13WTAPMETTL3FTOYTHDC2HNRNPCALKBH5YTHDC1

Genes (15): IGF2BP3 METTL14 ZC3H13 FTO HNRNPC IGF2BP2 WTAP RBM15 YTHDF1 YTHDC2 METTL3 ALKBH5 IGF2BP1 YTHDC1 VIRMA
Column: jcav11p6390s2.xlsx-Supplementary_Table_3-Gene
Caption: Supplementary table S1-4  Click here for additional data file

Paper: PMC7532517
